Paper: PMC3154142
Source: Rummagene, which extracts columns of genes from supplementary tables. Genes are given as human symbols even where the study used another organism, and not in the table's order.

Column: 1756-8935-4-10.nxml--Gene; 1756-8935-4-10-S2.XLS-Table_S2-Unnamed_2
Caption: we compared the DNA methylation levels of the 108 DML (probes) associated with the 6**3**  DNA methylation of identified DMRs in different tissues and gestational agesaDNAJC6LASS2PEX5RASGRF1AKAP10AIFM2APCARHGAP4ARMC3C3orf62CD83CMTM3DNMT1G0S2GATA4LEPMCCC1NUDT12PCK2RHOBTB3SLC46A2SNCBSORDST8SIA1TBX6TMEM17ZNF232ZNF396AK094715DIRAS3CMTM8SEMA3BCDKN1CH19KCNQ1MEG3PEG10C10orf125CCR10CYP2W1FIGNL1IGFBP1MOV10L1P2RY6PARP12SAMD10L3MBTLACPL2REEP6GNAS(M)GNAS(P)GRB10MESTNAP1L5PEG3PLAGL1SGCESNURFZIM2ZNF597FAM50BFGF12IRF7
Genes (59): IGFBP1 REEP6 APC CYP2W1 NAP1L5 NUDT12 LEP ZNF597 CMTM3 PEG10 CD83 FAM50B PCK2 GNAS FGF12 DIRAS3 PEG3 AIFM2 CMTM8 PLAGL1 ZNF396 DNMT1 SGCE FUOM ZIM2 SLC46A2 GRB10 RHOBTB3 AKAP10 ARHGAP4 RASGRF1 ST8SIA1 PEX5 P2RY6 MOV10L1 SEMA3B SORD TMEM17 FIGNL1 IRF7 GATA4 CDKN1C CCR10 ARMC3 SAMD10 PARP12 C3orf62 L3MBTL1 DNAJC6 G0S2 TBX6 KCNQ1 PXYLP1 CERS2 SNURF SNCB ZNF232 MCCC1 MEST

Column: 1756-8935-4-10-S2.XLS-Table_S3-Unnamed_2
Caption: higher methylation of the X chromosome CpG islands in female than in male samples [**2**]  Additional file 2Tables S1 to S11  Click here for file
Genes (51): L3MBTL1 DLX5 COPG2 CPA4 DLK1 ZIM2 MEST SNURF WT1 SNRPN INS NAP1L5 SGCE NDN TP73 TFPI2 PEG3 PLAGL1 MAGEL2 ABCA1 ATP10A KLF14 ASCL2 RBP5 KCNK9 NNAT ANKRD11 SLC22A2 SLC22A3 ZNF597 CALCR PON1 GNAS DDC DIRAS3 IGF2R PRIM2 OSBPL5 UBE3A SLC67A1 KCNQ1 ZNF264 MKRN3 BLCAP PEG10 IGF2 PHLDA2 CDKN1C PPP1R9A INPP5F GRB10

Column: 1756-8935-4-10-S2.XLS-Table_S5-Unnamed_1
Caption: higher methylation of the X chromosome CpG islands in female than in male samples [**2**]  Additional file 2Tables S1 to S11  Click here for file
Genes (32): CYP2W1 GATA4 ZNF232 SLC46A2 FGF12 ARMC3 MCCC1 DNMT1 PARP12 FUOM AKAP10 PXYLP1 PEX5 LEP RASGRF1 SNCB APC SAMD10 P2RY6 SEMA3B MOV10L1 AIFM2 DNAJC6 TMEM17 CERS2 RHOBTB3 ST8SIA1 C3orf62 ARHGAP4 IGF2 TBX6 FAM50B

Column: 1756-8935-4-10-S2.XLS-Table_S7-Unnamed_2
Caption: higher methylation of the X chromosome CpG islands in female than in male samples [**2**]  Additional file 2Tables S1 to S11  Click here for file
Genes (43): LEP SLC46A2 RASGRF1 P2RY6 SEMA3B SNCB PEX5 SORD RHOBTB3 CD83 ZNF396 TMEM17 FIGNL1 MOV10L1 DNMT1 ZNF232 ARMC3 CYP2W1 TBX6 FUOM IGFBP1 DIRAS3 AIFM2 ARHGAP4 ST8SIA1 GATA4 PARP12 C3orf62 APC MCCC1 CMTM8 PEG10 PCK2 CDKN1C CMTM3 KCNQ1 DNAJC6 SAMD10 AKAP10 CERS2 CCR10 NUDT12 G0S2

Column: 1756-8935-4-10-S2.XLS-Table_S8-Unnamed_2
Caption: higher methylation of the X chromosome CpG islands in female than in male samples [**2**]  Additional file 2Tables S1 to S11  Click here for file
Genes (9): REEP6 CMTM8 DNAJC6 CERS2 DIRAS3 PEX5 SEMA3B L3MBTL1 PXYLP1

Column: 1756-8935-4-10-S2.XLS-Table_S9-Unnamed_2
Caption: higher methylation of the X chromosome CpG islands in female than in male samples [**2**]  Additional file 2Tables S1 to S11  Click here for file
Genes (13): SNURF PEG3 GRB10 PLAGL1 NAP1L5 GNAS ZNF597 SGCE FGF12 MEST IRF7 ZIM2 FAM50B
